Gene lists read by software from the paper's tables and supplementary files (Rummagene). Names were converted to human gene symbols, whatever the organism studied; row order is not kept.

Genes (6): JMJD1C, KDM1A, KDM4A, KDM4B, KDM5A, KDM5B
Column: 41392_2023_Article_1341.nxml--Enzyme
Caption: have shown that LSD1 inhibitors can increase the sensitivity of cells and reverse drug resistance.2**4**  Histone demethylase inhibitors and siRNA for overcoming drug resistanceLSD1KDM4AKDM4BKDM5AKDM5BKDM6A; KDM6BHepatomaKDM3C

Paper: PMC9935618
